Paper: PMC12256948
Source: Rummagene, which extracts columns of genes from supplementary tables. Genes are given as human symbols even where the study used another organism, and not in the table's order.

Column: fmolb-12-1614341.nxml-TABLE_2-Target
Genes (20): UBE2I, IL6, ESR1, PPARA, HRAS, NCOA1, HDAC1, GNB1, JUN, RXRA, PPARG, CREB1, VEGFA, EDN1, CREBBP, PTPN11, CXCL12, PRKCA, EP300, CYP1A1

Column: fmolb-12-1614341.nxml-TABLE_2-Target_1
Genes (20): IKBKG, IFNB1, PLCG1, RHOA, MMP9, MMP1, HSPA5, APOA1, HMGB1, RXRB, IL2, RARA, STAT1, NRAS, FOS, HDAC2, APP, RAF1, BCL2, HSPA8

Column: fmolb-12-1614341.nxml-TABLE_2-Target_2
Genes (18): MMP2, MAX, UGCG, HSPA1A, MET, CHRM1, ADRA1B, YWHAG, CPT2, PTGS2, ADRB2, IL4, ESR2, LPAR2, LBP, PTPN6, KAT2A, FGF2

Column: fmolb-12-1614341.nxml-TABLE_4-Target
Genes (18): LPAR1, ADRB2, CHRM1, RAF1, ESR2, LPAR2, MMP2, HDAC2, MMP9, HDAC1, PRKCA, BCL2, MMP1, MET, PTGS2, JUN, PPARG, ESR1
